Paper: PMC7286805
Gene lists read by software from the paper's tables and supplementary files (Rummagene). Names were converted to human gene symbols, whatever the organism studied; row order is not kept.

Column: nihms-1546648.nxml--genes_harboring_somatic_mutations
Caption: teratomatous elements, along with uninvolved normal fallopian tube tissue from the 10 female patients (**Table 2**)  Tumor regions studied for each of the 10 patients with ovarian immature teratomas including annotation of chromosomal gains/losses, fraction of genome with loss of heterozygosity, deduced meiosis failure mechanism of origin, and genes harboring somatic mutationsPKFPPKFP, CCSPKFP, CIITAnoneVWA3BPLCB1MRPL36SLC15A3, FOLH1SLC15A3, NF1several including TP53CHL1DCBLD1NOTCH2SEC23BSLC22A16NT5C3ADTNB
Genes (10): DTNB SEC23B CHL1 NT5C3A VWA3B SLC22A16 MRPL36 DCBLD1 PLCB1 NOTCH2
